Paper: PMC5780009
Source: Rummagene, which extracts columns of genes from supplementary tables. Genes are given as human symbols even where the study used another organism, and not in the table's order.

Column: mmr-16-06-9503.nxml--Gene
Caption: with a high degree in the up and downregulated PPI networks are listed in **Table III**  Top 10 nodes with a high degree in the up and downregulated protein-protein interaction networkUpregulatedCOL3A1COL5A2TIMP1COL5A1VIMANXA2S100A6ANXA1COL4A1CXCL10DownregulatedGRIA2BMP2PRKXMYCTJP2PDGFRADCXSH3GL2RTN1ID1
Genes (20): MYC, TIMP1, COL3A1, CXCL10, BMP2, ANXA2, SH3GL2, PRKX, COL4A1, ANXA1, COL5A2, ID1, COL5A1, RTN1, VIM, DCX, S100A6, GRIA2, PDGFRA, TJP2
